Paper: PMC9297641 (part 47 of 92)
Source: Rummagene, which extracts columns of genes from supplementary tables. Genes are given as human symbols even where the study used another organism, and not in the table's order.

Column: 12920_2022_1306_MOESM3_ESM.xlsx-GO_gene_sets_used_in_the_GSEA-Unnamed_112
Caption: Additional file 3. GO and KEGG gene sets used in the GSEA
Genes (1207): OR5AN1, HMGA2, SLC39A14, TLE3, EIF4E3, SGTB, RPS16, EXOC4, IFT54, ZNF81, PLEKHA1, ADIPOR1, PHF8, DGKE, UNC50, BAK1, MCF2, IDE, IGF1, CD40, DDX54, NNAT, UVRAG, NOM1, COL2A1, FCN1, ZP3, GAA, FES, TIMP2, ARNT, SLC12A8, PRR7, ZDHHC2, ATP2B3, PPP1R15A, SYNJ2BP, GGH, SLC30A3, SBF2, ACADM, ATRX, CD36, CNTNAP1, HLA-DRA, HERC5, CA2, SLC12A5, HSPG2, PIM1, SNAP29, WNT2B, MSH2, GCKR, FZD6, TNNT3, PSMB6, LAMB2, STX16, SLC1A2, ELN, IRS1, ZYX, KCNIP2, ZC3H12A, SMARCD1, NME2, KLRF1, NDUFS3, SLC39A13, NUS1, TRUB2, CRTC1, CAPN3, RIPK2, DYNC2LI1, AMACR, MUC1, TRIM21, NDRG4, HGD, ITGB1, STOX1, ERC1, LEP, DNAJA1, XKR6, PTPRC, MMP9, LTF, MYO5B, ERRFI1, ATP2B4, HCLS1, GRK1, ASB3, SHH, BBS4, BID, SEH1L, P2RX3, HPS4, CEP152, COG4, ZIC2, EIF2S3, GNAT2, RAB11FIP3, LMNA, TRPV2, GRIK2, PPP2CA, DAZ2, SLC5A6, FANCC, TDRD1, RALB, LMTK2, GUCY2D, ICAM4, ELOVL7, TPP2, TP53, PAX2, RPL38, SERPINB7, TLR3, MAP4K3, CLEC7A, MYO9B, MPL, GALNT4, ARG1, SCML1, RAB27B, GMNN, RIPK4, NUP62, CEP57, FPR1, NFASC, MTMR8, PINK1, FRMPD4, ATG5, IRAK1, RPS3, VDR, RPS6, ABHD5, POMC, EXT2, TCHP, SOX8, TMPO, RARA, WT1, GTPBP4, TAC3, C4A, GNAT1, CENPE, AKR1D1, PDE8A, DCTN5, CAMK1, PIK3CA, PIGY, USP30, RNF20, PKD1, RNF43, NTRK2, MMP14, XPA, KPNA3, SLC6A7, PCK2, GNAQ, PPP1CB, ATP2A1, CCNE2, BRD4, KCNG2, STIL, POU3F4, NAGA, MAP2K5, PCBP2, TMEM127, ARID1A, NMB, RPS28, PRKAR1A, YBX1, BMPR2, INPP1, COL11A2, INSR, NR1D1, PSMC5, MDM2, CLCN5, ANXA11, SLC16A3, TNF, WIPI2, PLAA, CORO1B, NONO, POU4F1, SIRT1, CD2AP, WFS1, UTRN, FGF1, NFATC3, TMCO1, NDUFS2, PRDM6, TPM3, LEF1, MYL6, NDFIP1, DCC, TREM2, NDST1, CDH23, RAC2, HLA-A, TAC4, RANBP2, PKN1, ADIPOR2, FLOT2, TIMM22, IL1RAPL1, PDGFRA, STX11, CCL8, RERE, SNX6, SATB2, TERF2IP, CACNA1B, SERTAD3, ALG1, CRKL, RAN, TCF7L2, TREX1, ALDH5A1, SMC3, RYR2, ESPL1, GATA4, ANTXR1, MAP2K6, EXOSC10, DHDDS, CACNG5, FIS1, PPM1F, PNPT1, IFT140, ATP6V1A, HECW2, GOLGA4, CLDN9, YY1, GPD2, SLC39A6, THOC1, COL4A1, IL23A, GLUD1, ELOVL6, CUZD1, CNOT6L, DHCR7, IDS, TIMP4, MBD3, MAP3K3, TAF13, JAG1, IRF2BP2, PLAGL2, NEK8, XYLT1, SLC9A7, MRPL19, RAB37, PDGFB, HCCS, ARRB2, ERCC5, XRCC6, SLC12A6, PPCS, SARS2, MAPRE3, RDX, HMGB1, SNIP1, TRIM34, EDARADD, PIK3R5, CSF2RB, GHSR, POFUT2, LETM1, RDH11, ABL1, SLC1A5, RIN2, NSUN2, ZBP1, TNFRSF13C, CLEC12B, FOXB1, SNX10, PAQR5, RAC1, TMEM38A, PSMB4, SMYD2, UBE3B, PKP1, TXNRD2, NPHP1, KIFAP3, ARHGDIB, MBTPS2, ALG6, LFNG, ALDH8A1, QPRT, DTNBP1, AMPH, CYBA, APTX, ITCH, USP9Y, TRIM33, TGFB3, PMAIP1, ATP2A2, DCHS1, MELK, NUP107, KLHL3, PPP2R5C, FOXRED1, TPM2, MEP1B, TSPO, LRRC32, RRM2B, VPS35, BUB1, SREBF2, MFAP5, MYL2, PRTN3, RPA3, SYPL1, ZNF655, COBL, CXCL11, SMPD3, BAZ1B, PACS1, RTN4R, FLII, TBC1D23, CALM3, TLR2, PKD1L3, RIPK1, FOXK2, CD2, FAS, IQSEC2, NIPBL, RPS6KB1, ADAMTSL2, CHST3, MACF1, NPHP4, IL1R1, LEMD3, CASK, IRF6, GMPPB, TERT, BMP7, GNPTAB, MATR3, SFRP2, RAB11A, ZNF703, CCL5, SPTA1, TTN, HUWE1, KCNAB2, CAV1, SLC25A1, GRIN1, SRC, TSC1, PDE6B, UQCRC2, MARS2, TNFRSF1A, GCLM, EBP, MDC1, STAT5B, GPS2, GDNF, PRPSAP2, PPP1R3D, GLA, SREBF1, SERPINA9, SMO, PIK3C2A, ATM, THBS4, KCNJ16, ATP2A3, ICAM1, PRNP, FASTKD3, STAR, IL10, RNF113A, CTCF, SMARCB1, SETD3, KIF22, EXTL3, GTF2F1, POLR1C, KIF13B, CCL21, IDH3G, APEX1, TBL1XR1, NBL1, ATF4, PPIL4, NR1H2, PPP1R3B, UFC1, GRIA3, CORO1C, NF2, HCRT, ITPA, SHKBP1, OTX2, NOTCH2, IFT80, HDAC4, KLF11, PEX16, SEMA3F, TGDS, VPS4B, MTFMT, DNAJB2, TPD52L1, TCN2, KCNS1, ACAT1, BRCA2, RPS2, SEMA5A, ATP6V0D1, HES2, GAPVD1, SCN5A, SELE, SYK, TUBA1A, LDHA, GNGT2, CNOT1, IFNG, LIPA, ERCC4, FHL2, SFPQ, DNAJB14, FLCN, SPN, MAP2, NSD1, CACNA1I, SDHC, LAMP1, AIM2, ITPKB, DNAJC6, RARG, SLC22A5, TSPAN7, PCDH9, TPK1, LRRK2, ANTXR2, XRN1, HTRA2, PIGV, RBM15, PLVAP, SLC8A3, PBK, NDUFAF1, NPM1, MYH7, ABCD1, PBX1, KRTAP3-3, LIPE, VAMP2, OR4X1, NR3C2, IFNA14, ELOVL5, ALK, NFE2L2, WAS, GRHPR, WNT7A, SIN3A, RSRC1, REEP1, SRD5A1, TRIM46, TRIP11, NT5E, OR51E2, SLC24A2, TFEB, MEIS2, NFKB1, ZFP36, TAF4B, INPP4A, PRKCZ, ERCC2, HMBS, TGFBR2, DPH1, BAX, CDC20, ODF2, AIP, HMOX1, PIGA, KCNJ2, APOC1, PRKAR1B, INPP5E, PIGB, PSMD13, SPAG9, RB1, PDE1B, PPARD, ENTPD7, RHOA, SDHD, TWIST1, PDE6A, LZTR1, BCS1L, MEFV, COL12A1, RPS24, PSMB10, CCL2, CEP72, SIPA1L1, SFTPC, C1QBP, KLRD1, NPHP3, CBR1, ARF6, SDHB, VGLL4, TBXAS1, HLA-DPB1, CDKL5, MYL4, PLA2G3, TGFA, PRKCE, HLA-DRB4, HERC4, TRIM25, ITGA2B, ARL3, IFT57, SLC8A1, SUMO1, ATP6AP1, MNT, FOXM1, PREX1, ENY2, SH3GL2, MBIP, MUSK, PERP, CDC42, FBXW11, ZP1, ITPR1, DOCK6, NDN, TRIM32, SLC25A24, PTPRO, ZDHHC21, AP3B2, PIGT, AASDHPPT, FGF17, JMJD1C, KLF13, MPI, BCAN, HBB, RAD51, S100A9, PTPRN, SPHK2, PSMD4, HMGB2, DNMT3A, TLR4, CDKN1C, LAMC1, FRZB, RPS10, MVK, TNFRSF1B, TNNC2, GSTM4, USH2A, TRIM35, ZBTB20, FGFR3, TAF1, VRK1, POLR3A, LZTFL1, SLC35E3, RTTN, ALOX15B, SET, RAF1, KCNK3, PMPCB, BDNF, AP2M1, SLC26A6, AGTR2, SETMAR, WDR19, PINX1, TBX3, CDC16, FUS, DPM2, CHD8, RAB23, POLR2J3, NDE1, COQ5, ACSL4, FOXC1, SLC4A1, GTPBP1, MYH9, ITGA1, APOA1, USP7, CUL7, XPC, STC1, PSME4, PEX10, BTAF1, TPP1, AURKB, PIGG, CCL14, NF1, ABCG8, HTR3A, MCTP1, HEXB, USP5, SHMT1, FBXL7, NUP93, ST14, VNN1, ITK, PSMD7, GNAI3, AMIGO3, CCL13, RPL34, LRIG2, ENTPD1, RPS6KA3, EEF2K, LDHC, FOXC2, PRDX6, PTN, IFT88, GBX2, SFTPB, ALG2, OR9I1, TRPC6, IFT172, HCK, SPRY4, DPYD, MAB21L2, DEFB123, IFNGR1, ST3GAL3, LRRTM2, TNFSF12, GABRA5, SPINK5, OR51Q1, TWSG1, COG1, MKRN3, PRPS1, ARSB, STARD7, HLA-DRB3, PDHA1, VPS33A, OR10H3, LIMK1, ITPR2, FEM1A, DLST, HOXD13, CCDC8, MME, SP1, AIFM1, FCGR2A, GOT1, FZD7, GTF2B, SLC4A4, TCP1, PRKACA, PRRT1, NRIP1, KRAS, DNAH8, JAK2, APOA2, SMAD3, PLXNA1, PSMD12, HLA-DRB1, SPSB4, PSMA6, ALG12, PELI1, SYT11, SMN1, SHQ1, NDUFC1, GRIN2B, CD33, RGS1, BCL3, PICK1, GPAA1, LAMA5, NGFR, ZFP36L1, TRAF2, HORMAD1, CDT1, CNKSR2, SLC35B3, PARP11, NOVA2, KIT, TPRKB, HSPB1, TLX2, MRPL20, PTPN22, RPS4X, MED25, GNA12, AEBP1, TSPAN12, RASSF3, NOS1, TXNDC5, NCK2, KRIT1, MTMR2, PSMC6, IKBKE, CIDEB, OPN1MW, FANCD2, SRP14, BMP2, PIK3CD, DOCK7, PTEN, SMURF1, EVC2, CTLA4, NCK1, SNX14, MKKS, GOT2, STUB1, EFNB1, DMPK, PIK3CG, LIN7C, HNF4A, BRSK1, UBE2A, RHOB, SLC37A4, PROK2, MID1IP1, WIPF1, FGF9, MRPL44, OSBP2, PEPD, SMARCAL1, CCNB1, RPS3A, ENPP1, PICALM, CLASP1, SOCS5, SLC19A1, PCSK9, ACD, SERPINH1, IL10RA, PLCG2, MAP2K4, EIF2AK3, BST1, L1CAM, SLC35B2, DNPEP, GPC4, GBA1, RPL10A, BSCL2, PPT1, SRF, ANAPC1, NDFIP2, SLC2A5, GPRC5B, HLA-E, SUDS3, ALX3, TMEM67, RASA1, KIF7, GGPS1, SLC8A2, BMP1, ETHE1, NFKBIA, TRAF5, DDHD1, TRPC5, SKIC8, TNNI3, ANLN, TRH, ELOVL4, UBE3A, COG8, NOL3, PLCH1, STIM1, PPIL2, GLDC, MADD, MED12, PSMB8, ATP6V1E1, S100A14, MPV17, DLD, ACE2, SLC1A4, CHRM3, PTPRJ, ARHGAP1, PFN3, OR51D1, CNOT12, CEP63, NFIX, ARF1, COL7A1, CFTR, FBXL17, CANT1, HIPK2, CTDP1, RFC3, PHB1, SLC9A1, SMG6, TMC3, EMG1, CD19, HIP1R, USP8, GAS6, NLN, IGHMBP2, TAPBPL, BCL2, RANBP1, CCNA2, ACP6, CDK5RAP2, IRF8, BARD1, F11R, STX12, COL13A1, MAP1B, EIF2AK2, CTTN, SERBP1, DPF2, PRDX2, TLN1, KRTAP10-5, CD80, ACP5, RRAS, YIPF1, CDKN2B, RNASEH1, PTPN23, RBPJ, BRCA1, UBE2D3, HLA-DQB1, SLC6A9, RAB11B, CAB39, ITGB3, ARHGEF10L, WDR73, PIK3R4, LYN, YWHAG, SMARCC2, PARS2, PNPLA2, COL11A1, METTL5, P2RX5, PRDX1, CRYBB2, MKLN1, IRF5, ACOT9, FANCL, BUB3, PCM1, CACNA1H, COG6, CSTA, TAF9, CFI, ATXN2, PDK2, PRKAG1, STMN1, B4GALT5, GRB2, ETFA, ANKS6, MAPK9, LTA, PTX3, GPD1L, TMOD4, CFAP418, LRSAM1, MSN, SLC25A30, CACNA2D3, POLG2, SCARF1, RPL10, CHMP2B, CNOT8, VCP, NOMO3, PEAR1, SHC2, VCL, TRIM8, SPO11, APC, MMD, RBM8A, GPR3, MTX2, PLAG1, SRY, ID2, PARN, OPA1, PGM3, IL1B, SMS, BMP5, PXN, PIK3R1, PRPF19, PYCR1, PCDH17, XPNPEP3, SETBP1, TMC8, MPZ, LTBP4, DLL1, BRS3, CDC73, EXOSC2, NDUFB11, GNAI1, PSMC2, FXYD5, PTPRS, TSPAN14, NCSTN, KLK7, COG5, SFRP1, OR6V1, MAP2K3, ADARB1, MRPS18C, MYO9A, ITGA3, HSD17B4, STT3A, RPS7, GTF2H5, MID2, TRPV4, RIT1, PIGS, MYH3, SPP1, CXCL6, SIRT7, CLCN4, ABCB4, CD4, RAB18, RPL27, SORT1, HK3, CLTC, WDR1, LXN, TLK2, NOTCH1, VAMP1, HEY2, SOD1, TFDP1, TXN2, PODXL, NEFL, ITM2C, CLDN18, FURIN, PAK2, TFAP2A, POLR2C, TARBP2, KLF4, RFWD3, KCNQ3, CACNA1A, ATP8B1, GAS2L2, EPB41, PPP2R1A, ATP6V1B2, PLAGL1, PRDM9, ADAM17, GTF2H2, HGF, SCYL2, KCNMA1, SEMA7A, MAP2K1, NANOS1, ABCB1, BACE1, INPPL1, ACTB, HSPA1A, LEPR, WRN, NDUFA9, ISL1, CD320, MYOCD, TOX, ANXA8L1, GPR161, BCL10, PMM2, GNAI2, ADSL, PLA2G6, ETV6, SLC35A2, MYC, BIN1, VPS11, MRPS14, ZNF142, TXN, TCF7, PABPC1, ABCB11, BCAS3, ATP6V0A2, ANG, NDUFC2, MRAP, CDH15, MIA3, DHX16, GPAM, RLBP1, STAP2, ANXA1, LMOD3, G6PC2, FOLR2, NXF3, STK4, POLK, PDZK1, RUNX2, GALT, HDGF, GSK3B, HLA-DPA1, HLA-G, DYNLL1, P2RY1, MYO7A, VPS13C, PITPNM1, D2HGDH, FBXO38, ACO1, PEX11B, SAMD9, PLCB4, WNT3, KIF5A

Column: 12920_2022_1306_MOESM3_ESM.xlsx-GO_gene_sets_used_in_the_GSEA-Unnamed_113
Caption: Additional file 3. GO and KEGG gene sets used in the GSEA
Genes (1207): PLXNB2, LMBR1L, TARDBP, PRDX2, HYAL2, PRKCI, SFRP2, HMGB2, NTN1, HCCS, TFRC, CYFIP1, ARRB1, ARHGEF2, SMN1, POLE, SLC9A1, SPRY4, AHI1, CHRM3, FGF2, NIPBL, RNF113A, OSGIN1, PSMC3, MYOD1, CEACAM1, NPEPPS, INPP5A, TFDP2, CROT, GATA2, FAT4, COG5, SMAD4, MAPK7, HDAC4, PIK3C2B, BCL2, PLCG1, SCPEP1, RGR, SQLE, CXCL11, PSMD5, SDCBP, PVR, PLEKHA2, RHOC, XRCC3, UBE3A, DAPK2, FLCN, PI15, NDUFS4, WNT1, NDEL1, RAI1, PTEN, SH3BP1, ANAPC2, CCDC66, PGAP1, HSPA1L, AACS, ATP6AP2, LEFTY2, ANKRD13C, AURKA, ENY2, PSD2, PLXND1, CACNG4, PPP2R1A, CDC25A, DEFB124, TOR1AIP1, AEBP1, SERPINF1, MAPT, NDFIP2, IL18RAP, SIN3A, CCNB1, NOS1, RGS4, RPS17, RUNX2, OR5D16, MBD5, CDK10, NFASC, MRPL24, ZFYVE16, HOXA1, SLC6A4, TICAM1, IGF1R, SRD5A2, PLK4, PNMT, TNP1, MST1, KATNB1, TFR2, CACYBP, ALOX15B, AFG3L2, OR7C2, SLC16A2, SET, ITSN1, CC2D1A, BIN1, CPNE5, NDUFV2, PEX14, VPS35, SHPRH, FBXO43, SLC30A1, PHB1, IL18R1, NPY2R, MRPS18A, EPB41L3, SERAC1, POLR1A, CLDN18, NAGA, PER1, HSPB1, PTPN1, ATG9A, APRT, CNKSR2, NAGLU, RHOA, BLOC1S2, ETFDH, MYLK, SRP19, TSN, AIP, MCTP1, P2RX4, TWIST1, DKK1, FAM53C, ITGA4, MTA2, CHEK2, HTRA2, PGM2, CYP11B2, IL12RB1, KRT20, IFITM1, CDC42, GLRX5, PRNP, TNFRSF1A, GAS2L3, VPS13B, PLK1, DNM3, ANGPT2, INSIG1, DNAJB6, ATG16L2, HCRT, FYN, TNNT3, MUSK, NT5C, GPSM1, HDAC8, PINK1, RASSF2, CLEC7A, PTX3, LARS2, SF3A2, TREM2, ITGA2, MYH3, IFI6, CAMK4, WBP2, YTHDF3, EIF2AK3, NOS3, SLC8A1, CARD11, GLS, TUBB2B, MAD2L1, POLR2D, CACNA1H, PAK1, SLC6A8, SYNJ1, RNF149, PPP2R1B, FAM3A, PYCR1, ACTR6, PIGT, TEC, EXOSC4, HLA-DRB1, RPL27, PTPRZ1, RNASEH2A, SLC25A1, FZD7, BPI, DPM2, PRDX1, ZFP36L1, KIF1B, MR1, PRC1, ENPP7, CD83, TNFSF12, TARBP2, MCOLN2, NUBPL, FGFR3, GPC1, IDI1, TRAF1, DKK3, NSUN2, POMGNT1, NADK, IFT74, UCP1, ITPR3, CAMLG, INSIG2, SAA1, FANCF, FTO, TLR9, EXOSC7, CYFIP2, PYCR2, GABRA5, ADIPOQ, RANBP17, MAP2K2, FZD5, NUP62, LEF1, MAP2K1, AP4S1, PSEN1, LRRC40, DSC2, GAA, DDX59, PARS2, NPHS2, HSD17B4, PTPN11, FGF1, PSMC1, UBA52, IKBKG, FLT4, RABL3, MME, LDLRAP1, RFXANK, HERC5, RFC4, C1orf35, KPNA4, CLIP1, IL6, NBR1, LDLR, MRPS35, TXN, CDC5L, MED12, SLBP, PEX3, SHARPIN, PANK2, P2RY6, FBXO44, CD40LG, CAV3, SEC24D, CABP4, RAC2, HMGB1, PNPLA2, VCP, MECR, OR4D10, ICOS, PRKACA, ATP7A, MYCN, GATA3, PEX7, RGS2, RPS27A, GAB1, MAGED2, IFIH1, FGF17, PABPN1, CDC6, LAS1L, TSPYL2, OSBPL2, ZNF451, STEEP1, P2RX7, MDH2, SLC30A10, NDUFS2, C1QBP, PSAP, LAMA3, STAC3, CDH15, PLCE1, C9orf72, FUS, TMCO1, KLHL1, IL23A, MAPK9, PCSK4, CAPN5, NXN, WAC, KLC2, TRIP11, TP53, TBC1D10C, POU6F1, MECP2, DONSON, TMEM38B, PRR11, TSC1, BUB3, CSTA, SLC34A3, IGLL1, CLIC4, SPHK2, GAMT, HLA-DRB3, LRRTM3, FSIP2, RAB11B, FOXC2, PRKDC, KIF22, GLI3, ATP6V0C, LGR6, COMT, PDPK1, GNAQ, EVC2, IL21, RNF175, USP8, VPS37B, SLC1A3, PARP11, TLE4, ICAM1, BRD1, NFE2L2, COL5A1, PCDH11X, RCC2, FPR1, BICD2, TRIM32, ATP6V1E1, AFF4, PRKX, BAZ1B, RARB, IGFBP3, UBE2O, PKD2, OPA1, RP2, UGP2, KISS1R, HCN3, PIK3C2A, PPP1R9A, MMP1, CCL13, SRC, LPIN1, HS6ST1, KTN1, MIA3, RGN, SLC3A1, IDS, MAP2K5, KCNS1, NOTCH2, ARG1, ASNS, TUBB3, CCL28, ARL2BP, FXN, BLM, ELOVL4, KCNB1, PMM2, BCORL1, PSMD10, FBXW5, PADI1, TBCD, POLR3A, DLST, ATP2B4, RANBP2, SPTBN4, SLC35H1, CD86, ID2, PRKACB, PHC1, HOXA7, IFNGR2, VAMP1, HSP90AB1, SMAD1, SOX7, IFI16, NEK2, WT1, MAP3K7, RPS4Y1, SLC14A1, BGLAP, RPS6, PIK3R5, AAAS, CA2, C3, APOBEC3B, UBE2J1, STX7, CD2, TMOD3, LYN, ITGB4, TGFB1, MYO1C, OFD1, B4GALT4, ACTL6A, DOT1L, ECEL1, GNS, PAK3, TYROBP, EXO1, NDUFB11, ZBTB7A, PRLR, TLR4, PACS1, ERGIC1, PKHD1, LIPT1, GNB1, CFHR1, SLC9A7, OR1S2, TIPRL, OR51I1, F9, PKD1, POMZP3, SNRPB, RAD51, PIGB, MCM10, DYM, FBF1, ZNF516, PSMD1, RPS6KB2, RAB11A, JUN, BUB1B, IL4I1, NRAS, WDR41, SHMT2, SYT7, COL13A1, TMEM9, SDC1, POMT1, UXT, MID1IP1, BCOR, JAG1, MDK, ADNP, FANCD2, IL11RA, SLC29A3, MPL, BRIP1, SPIRE1, RPS6KB1, ACSL4, TP53BP2, THAP7, PRKAG2, MSH2, SREBF1, RTN2, DOCK6, PRKAA1, ZDHHC9, MOAP1, RAB13, COL1A1, PTPRS, CASP3, RAB1A, ENPP1, SEMA4A, SLC25A19, KIF20A, KRTAP10-8, GBE1, LY6E, DMAP1, IFNA16, GOT2, NEK1, SHH, BACE1, LDB3, INS, PARN, RPS19, TSPYL4, FOSL1, CXCL12, SUZ12, GPX1, ABCG1, GK, GBA2, TCF4, FANCL, PHOX2B, SETDB2, TIFAB, KCNK1, SYK, PRDM5, SYNJ2BP, TBC1D14, SIRT1, CRLF1, WWOX, RNF135, FBXW11, MN1, RCE1, GTF2F2, LETM1, FANCC, CUBN, STRBP, TIAM1, HLA-F, PCNA, IQSEC2, CAD, LRRC14, SLC13A5, CCL14, OGDH, GHRL, TNNI2, SRY, NTRK1, RPL10, CFLAR, HLA-DRB4, NFKB1, PSMD8, OPN1SW, MRPS16, PEX6, IQGAP1, CALML5, HSPA1B, SIRT2, ZNF81, PCF11, CCDC28B, PLXNA1, SKI, MLC1, GLB1, OAS2, NUP107, ALS2, ALMS1, TAB3, ABL1, RUNX1, KIF5B, NOTCH1, SMAD7, WIPI1, RIT1, TNFAIP6, STK11, GFPT1, SEMA3B, BMP7, GNAO1, ACSL6, HARS2, RAN, FGFRL1, TWIST2, TRAF3, APC, SLC35A2, NFIB, PRRT1, CYBB, SDCCAG8, S100P, IL4, TNNI3, GNAI2, PTPN22, PKD2L1, DBR1, MRPL2, CRKL, F13A1, ITGA2B, AP4B1, AMACR, ARL1, PRKCSH, STX10, CD36, PHF6, PDE6G, RSRC1, UBE3B, SHMT1, IGHMBP2, FIGNL1, UQCRFS1, LBP, OSBPL3, PRTN3, MTMR4, DICER1, HLA-DPA1, ITCH, THBS1, CNTNAP2, STXBP3, WAS, FGF18, EHD3, SLCO3A1, FGF3, TTLL12, EPB41L1, DPYD, ACE2, CHST3, WDR59, CAPG, SMARCA2, FASLG, P4HB, IFT172, UBE2Z, CHRNA9, BAP1, RPS3, PSMD12, NHERF1, SH3GL3, TF, STXBP1, ENTPD6, DNAI1, KCNJ2, MORC1, KIF11, ANXA4, TPI1, APOL2, TERF2IP, BAD, BBS9, DNAJC6, EEA1, YWHAE, HACE1, ARHGEF18, ITGB2, CUL4B, HIF1A, BCL6, SCNN1A, PAX4, SYT5, NPM1, ITGA6, MTF2, PALS1, FAH, PPARG, TNFAIP3, ATM, HLCS, YY1AP1, PSMB7, PEX16, NIN, RPL35A, PTPN2, PLXNA2, CANT1, NUP214, PTPN18, MYC, BAG3, CD59, MYL2, TBC1D23, MSX2, PDK4, CHST6, HCLS1, CAPZB, ATR, PPP2R5D, SLC16A7, CCL7, PLAUR, PRKCD, STARD5, OR52A5, MRPL19, STAT5B, ACACA, SRPRB, AMIGO3, XRCC4, PPIA, TNFSF14, ARL3, STAMBP, CCR1, SERPINE1, IL6ST, EDNRB, HLA-DRB5, RAB11FIP3, KCNQ1, PRKD2, SLC26A2, BRD4, STAT3, MUC2, PKD1L3, KCNAB1, PFKM, CHMP2B, LAMB2, PPP1R12A, TAC3, SDHB, APOC2, RRM2B, ACD, VAMP8, CD244, SMARCC2, LRBA, PRKCG, IL1R1, OGT, DOC2B, ZNF408, WIPI2, HERPUD1, ACHE, CBFB, PIK3R2, CAMP, TLR1, TIAM2, TRAPPC2, SLC25A24, POMT2, APP, SFTPC, PEA15, CTCF, HLA-DQB2, PSMB5, DEGS1, HPX, NOL3, PKN3, DPF2, CACNA1B, PCM1, PELI1, DMPK, RBM8A, ATP1B2, WDR73, DNMT3A, CDKL1, RETN, TERF2, LIPC, KPTN, ADAMTSL5, TMEM127, NTNG1, CAPN3, FRZB, TCIRG1, STMN1, TBXAS1, TACR3, PRX, EHMT1, MKRN3, ADIPOR2, CD46, RB1, GTSE1, BRCA2, FGF20, CAMK1, GTF2H3, ZNF580, TGFBR2, ERCC2, IL25, GLDC, PSMA7, MAP2K6, KLHL18, ZFAND1, RPS4X, PCK2, SLC20A1, DPAGT1, ECHS1, SPTLC2, GPI, TPP2, FZD9, VAC14, IDH2, NUS1, ARHGAP24, EFNB1, LARP7, STX11, CCL16, BAX, YWHAG, TRAF6, HRAS, NDUFB8, HAAO, MYO10, OTOF, PPARA, KIF2B, SNAI3, STAT1, PIGX, STX1A, LARP1, GPR35, APOA2, HK1, SRP54, TERT, PCYT1A, ZCWPW1, OR2A1, PSME1, ACTN2, GOLGB1, PITX1, LGALS1, STIL, TBL1XR1, IDE, TIMM8A, ITGA1, VCAM1, NSF, RPS7, RPL5, ZIC2, KLKB1, RBX1, ITGA5, ANG, MYO9A, MAP4, TPCN1, MAP3K4, RPS26, RPGRIP1, MGST2, WDR48, MVK, PLTP, MYD88, ITPR1, CYP26B1, SLC8A3, PIGN, ROCK2, NFIX, SMARCD1, PAFAH1B1, CTDP1, ZBTB20, ACTR10, GRIN1, PCBP4, MYO7A, TCP1, PIK3CA, NDUFC2, BBS4, IMPDH1, COLEC11, DLEC1, ARFIP2, SH3BP2, NONO, EEF1A2, NEDD4L, DVL1, MX2, GNAS, TCF12, CCL3, INPP4A, HSPA1A, LRP6, LZTR1, ATP2B1, MADD, SLC4A7, RAD21, NRP1, LAMP1, MIPEP, MUC1, EXOSC3, MNT, BMP2, PRKAR1B, HLA-DRA, HBB, IFNG, TRPC6, HSPG2, DKC1, CAMTA1, VAV1, GOLPH3, PCCB, GSTP1, ZDHHC2, F5, SMCHD1, YWHAB, PSMB9, OCRL, HSP90B1, MKKS, BMPR1A, ARHGAP4, TAL1, MYO1E, TCF15, MYL5, PTPRN, SPIB, PLEKHM1, KCNS2, PYGO1, PAF1, SOD1, SOCS1, PDCD5, TBP, TREX1, NPHP1, NR0B1, LTBP3, SPTAN1, NODAL, HGS, CDK5RAP3, SLC25A4, ARG2, CD4, KCNAB2, PIGS, PQBP1, RAC1, ARID1A, CHMP4C, MAPK1, DYRK1A, COQ7, MAF, SLC10A7, RAB33B, VEGFA, PLA2G4C, ELN, CAMK2D, RNF20, ALOXE3, PHGDH, RDH11, RRS1, SDC2, PIGY, KIT, SMC3, GRSF1, AIRE, JUP, CRELD1, NEFH, WDR19, UBE2L3, SNX14, IGF1, GAL, TRNT1, SLC12A2, SLC16A3, LIPA, GEMIN4, IDUA, DHH, CD34, EFEMP2, CENPF, ORMDL1, GUF1, RSPRY1, TCF7L2, NTNG2, AHCY, METTL5, ELMO2, NF1, KPNB1, LTF, SLC2A1, SYNE2, DCHS1, CYP4F3, PDGFRB, POMC, SEMA6B, ALOX5, PDE9A, NRG2, TSC2, TP53BP1, KLHL12, JMJD1C, KCNN3, UCHL1, CORO1C, PLCB1, FBP1, STXBP2, APCS, COL7A1, MS4A1, BIRC2, POLD1, DUSP6, KRAS, PLA2G4A, PPP2CA, DISC1, ISCU, STAR, L1CAM, PRELID1, RPUSD4, ID3, CLASP2, DHX57, NAT10, RRAGD, PIGA, RIGI, SNX10, TRPV4, LMBRD1, SRGAP2, TBX3, MCC, TLR8, TPM1, TINF2, KLF15, SLAMF1, CAND1, DRC4, GPKOW, ZC3H12A, FARP2, ABCA4, CCDC3, SEMA5A, TLR5, GNA11, HOOK3, TIMM13, CCND1, PRMT2, FOXE1, KISS1, SH3BP4, NUCB1, PAX2, PIK3R1, TRIM62, OXR1, MAP2, AKT1S1, HIVEP2, PGLYRP4, MBTPS2, PSMC6, SOX10, GAP43, CCL19, FADD, TGFB3, CASQ1, TAF1, RPL39, SNCA, ATG5, MED25, ANK3, GBA1, FER, BRAF, RAB23, ADAM17, TMEM119, CDC73, CDK8, LRRK1, CDKL5, CTNNB1, NPPA, TES, GDNF

Column: 12920_2022_1306_MOESM3_ESM.xlsx-GO_gene_sets_used_in_the_GSEA-Unnamed_114
Caption: Additional file 3. GO and KEGG gene sets used in the GSEA
Genes (1193): EEF1A2, C12orf57, RP1L1, SHMT2, BCL9L, DVL1, OPA3, BDKRB1, SH3GL1, RDH12, TRAF3IP2, TNFRSF18, LAMP2, TSNAX, GATAD2B, PRKCE, TNFSF10, IL23A, TOR1AIP1, PIWIL1, SIN3A, IL7, ZFYVE26, PHC1, APIP, ANXA5, OPA1, KTN1, SHCBP1, IL12RB1, TACR3, KLHL7, DSP, PSMD2, RHOG, CFHR1, CHMP2B, RERE, NSD1, RNF7, BAG4, SLC29A3, TRPM2, KEAP1, NBN, PAK3, USH2A, WIPF1, SMAD4, GBA1, MAGEL2, RAC2, SF3B5, CCDC57, GPR179, MYSM1, SIPA1L1, TGFB1, PPAT, CBFB, SH3GLB1, TGFA, MAPK8, POLG, NPM1, DPM2, NADSYN1, KIF5C, PHB1, PTN, INS, FAM86B1, PRIM1, HLCS, GATA4, PARD3, NGLY1, COL11A2, RNF175, RFC5, ATP13A2, PHF8, RPL10, TEP1, MITF, PIK3CB, TCF12, UFM1, PEX3, ZNRF3, FBXO5, RPL11, PML, NUMA1, SHOX2, NMNAT1, MAP1LC3B, CCDC66, TRAIP, CAV1, ZSWIM6, MTX2, SOHLH2, RNF125, GBF1, F11R, XRCC6, CD3E, ZBTB7B, TIMM10, IGF1, PSAP, CANT1, LCK, ZFP36L2, HLA-DRB4, MAP3K4, PYCR1, IL1RN, RARA, ACBD5, PDE8B, ATP11C, N4BP3, TICAM1, CNOT1, USP36, NUP88, IFT20, GK2, ZDHHC3, PSEN1, SLC12A2, RPS6KA1, NEUROD2, GLUD1, ACO2, GRIN1, HLA-DPB1, DEFB125, TGFBI, BBS9, MED25, EIF2AK3, AKNA, LIPE, NTNG2, CALM1, GAB2, RBP1, OPN3, NUS1, MYL2, USP7, ITGA3, CEP57, TNNT3, SCARB2, B4GALT3, STAU1, GCLM, POLD1, ARF1, STIM1, USH1G, PKD2, ATP7A, NEFL, FBXL7, FADS1, GLRA1, RBM15B, CCT3, TRIM68, SP1, LAMA5, OR1J1, ST6GALNAC3, CCND1, MCCC1, HMGA2, SLC39A13, CHD7, FARS2, RFT1, TSPAN6, GP1BB, TTC19, TRIP11, GFI1, PMP22, PDGFD, RNF121, PAX7, CAMK2D, BUB3, FLNB, TPM2, PDE1B, C3, FBXO31, PSMC2, CAT, DNAJB12, ENTPD5, MRPL4, PLA2G10, ZAP70, ERGIC1, NDUFB8, PEX13, CLIC4, GJB3, NOL6, HSPA4, AXIN1, MRPS10, FYN, TMEM106B, STUB1, DIP2A, CTBP1, ANXA6, IL12A, RHOC, GNA12, ERCC2, PRKAR2A, HRAS, P2RY1, AFTPH, CLTC, SYNE2, ACSL6, TNC, LAS1L, RBBP5, STEEP1, PHGDH, FLCN, SNX3, GPR21, MSH2, MYLK2, WAC, SMG7, FAT4, MTAP, GDPD3, BRCA1, CLASP1, SERPINF1, NLGN3, PSMD10, PSMF1, GSTO1, MAN1B1, CHRM3, GSPT2, ATRX, YWHAE, SHANK3, MYO7B, APC, KCNJ2, NEB, HCFC1, EXT2, FCGR2C, MTMR14, PHF6, GEMIN4, PAX4, ABCE1, EVC2, PPP2R2A, CCL3L1, CRELD1, RPS5, WNT10B, TIAM1, PTCH2, CASQ1, FREM2, IL6ST, TBX3, STX8, SMAD2, TRIM39, CCL20, HSPD1, TAF1, CNTN2, TNFRSF1A, SGPL1, PSMD7, SAMM50, GPR143, CASP4, TRPV2, SS18L1, CACNA1A, GMPPA, OTUD6B, SREBF2, PLA2G3, PDHA1, ACTB, POLR2F, CDC6, TUBB3, EIF2AK4, ORMDL3, CUL4B, ACOX2, TAF4, RAC1, KCNS2, EFEMP2, PAF1, SDHC, PCDH19, TGFB3, PRCP, TNNT2, APP, BAZ1B, COPA, SET, TMEM100, RSPO2, AUH, KPNA5, ABCC6, SDHB, STXBP1, SLC6A8, GMIP, EXOSC2, PLEK2, SPHK2, IGFBP4, ASGR1, MAPKAPK2, ANTXR1, CYP26C1, SH3KBP1, HSPA1B, ZNF41, SPTB, UBE3B, YWHAH, CNOT10, RIPK1, SULT1B1, GABARAPL1, PRKCD, CLIP1, PEX12, SAMD9, LRPPRC, BECN1, LAG3, ODAD4, SOCS1, UBE2T, MVK, NUP107, NTSR1, FMOD, BNIP3, RAC3, TRNT1, ARHGEF5, GSTZ1, MUC4, EVL, HLA-DRB1, RPL41, RGS4, LEPR, RAD51, MPV17, CXCL5, TRIP13, ARHGEF18, IRS1, KDR, IL22RA1, IL2RA, KCNB1, TTR, GPC4, SLC22A11, TK2, KCNAB2, VHL, FASTKD2, IDH1, DNMT3A, CAMK2B, BMF, SH2D1A, RPS4Y1, MAK, SLC1A2, ALPL, SLC13A4, SMARCD2, HSD17B3, RPL18, TERF2IP, ADIPOQ, TOR1A, CCL19, RRM2B, NRL, RPS9, TCP11, WNT3, RAD54B, SYT17, ITGB5, RPS29, REN, BUB1, CD81, SMARCB1, ENPP2, RIGI, BID, METTL3, IGFBP2, PLAGL1, XKR6, MYL6, PSMC5, MEN1, ANK1, SFRP2, UQCRH, HRH1, SYNE1, NUDT1, MRAP, SNTA1, APOA1, KCTD10, MAP3K5, FBXW7, WDR19, FES, TGDS, MIXL1, CCR1, PEX6, BAX, MAP2K1, CD180, COX7B, TPP1, LIMK1, DAG1, TLR7, NIN, PIK3R4, NR1I2, PARVB, SMAD1, ARG1, RNF135, UCN, FKRP, TPX2, SLC8A1, SMCHD1, NPY2R, TLR2, PIK3CA, GALC, DPH1, EPB41L2, IFT52, LIME1, FGF23, HSF1, CNTNAP2, GFPT1, SLC8A3, JUN, ALDH6A1, HAVCR2, YY1, USP13, HMX3, RPAIN, RAB43, PRKACG, WBP2, PLCE1, COL6A2, TNNI3, EHBP1, RUNX2, ITGA2, OR8H3, USP9X, SAR1A, PEX7, MAFF, MARK1, APAF1, SIRT2, SLC25A1, SETD4, XRN1, SLC9A6, DPAGT1, EPM2AIP1, AP4S1, CHAC1, UBE2B, CDC73, NOG, CHRNG, IMPDH1, APOC2, RIT1, COMT, DNAJB13, SPN, VANGL2, HEXA, GPC3, TWIST2, KLHL15, DPM3, HEY2, DMXL2, PDZK1, LRSAM1, MUC5B, PEPD, TUBB2B, EIF2B5, RPS7, ACTL6B, NLRP3, POMGNT1, ATPAF2, SLC25A20, PGM2L1, PDGFA, IL18R1, ABHD10, GYS1, DES, FGF6, YWHAB, STARD13, HLA-DRB5, SULT1A3, KCNK17, P2RX4, GEMIN7, BRCA2, EEF2K, LPIN1, D2HGDH, IFI27, AKT2, AP3D1, PAPSS2, DCC, BBS1, TCF3, HLA-B, GNAI3, ST14, PTPN22, PTPN2, ADAM15, AP4M1, TRIM32, TCF4, WNT2, BICD1, GAL, MAPK8IP1, PIGZ, BMP2, TBX21, XRCC4, PFN3, GAS6, SRD5A1, OGT, AAAS, NDUFAF1, SLC20A2, AUTS2, SLC6A1, CDKL5, HCCS, PLXND1, SCRIB, METTL1, ZNF81, PLOD2, RELA, FERRY3, BAG1, TLE6, PEX14, CACNA1D, DDR1, GREM1, CD28, SLFN11, JPH4, CCDC47, EFNB1, ZDHHC9, CBL, RPL36AL, PPP1R9B, CHST3, EBP, SRC, HMGCL, HCN1, RAB38, FLNA, IFIT2, GPRASP2, PIN1, OSTM1, ACADM, LEP, PAX2, ZDHHC5, AIM2, MYO7A, NCAPG2, PKLR, PDHX, SLC25A26, MEFV, APOC1, PTP4A2, NTRK2, BBS2, CD74, LTBP3, TLR4, KRT1, UBE3A, EHMT1, NDUFS1, ELN, TPI1, COQ3, MMP3, MME, PLCG1, CYP1B1, TGFBR2, ACTG2, MBTPS1, CDC25B, NODAL, AXL, RIMS2, BMPR1A, GRIN2A, FOXC1, PFDN5, UBB, SLC1A4, PSME2, SLC25A24, BTK, FRMPD4, HBA1, HMGB1, MAPRE2, RIC8A, TMEM102, ARID1A, TTC8, HSPB1, TMBIM1, SYP, ARFGAP3, SLC10A7, RUVBL1, SERGEF, MKKS, NUCLEOLIN, RAI1, SMARCD1, MADD, PRC1, KIF1C, SOX4, KCNMB3, CRKL, DNAJC6, SLC5A6, GNA11, SMO, KIAA0586, SMARCA4, CSDC2, CDCA8, PLN, RAPGEF1, DNAJC5, PMS1, SOAT2, PARN, DHDDS, ITGB1, PNKD, CNKSR2, TBC1D24, CTNNB1, CASP8, DERL2, FGFR3, NEDD4, TP53I13, SLC24A2, RFXANK, SEMA3F, DCLRE1C, RABEP1, SHH, PSMD1, IL10, TIA1, FGF9, PSMC4, MAF, CAV3, IL6, CHRNA10, HSPB7, UBE2N, DNMT3B, POLR3B, PQBP1, ANKRD17, PPARD, MTRR, G3BP2, GNAO1, CTNS, MYBPC3, RSL1D1, STX18, TRIM63, UNC119, UBTF, PMAIP1, ZBTB7A, PDK3, U2AF1, NOTCH1, RPL26, SDCCAG8, MYOD1, PCDH17, DCTN1, PSMD9, CLCN4, IQSEC2, ENTPD3, PRMT1, FANCD2, IL21R, IVD, ALOX12, FH, NGFR, EXOC4, SLC44A1, ARHGAP24, ARHGAP5, GUSB, ISYNA1, MTMR2, TOP3B, NRP1, MFN2, FBXW11, OR5B21, CD80, DYNLL1, PDHB, CDK5RAP2, RICTOR, RET, SERINC2, CLOCK, TBC1D17, SULF2, PDXP, KCTD14, MYO1E, AMY1A, TEC, IFNA21, RAB3GAP1, OFD1, WWOX, JUP, CCL16, PSMB1, RHOA, SEMA3C, MIF, RPL13A, CHST2, CEACAM1, SIAH1, TGFBR1, PIGC, LETM1, ICAM1, OSBPL2, BCL10, TSEN34, CRB2, MARCO, SP3, JAK2, CRIM1, RAF1, HMGB2, LARP7, CASK, KLHL9, NR2F2, DOC2A, KRTAP12-4, POLR1A, IMP3, SPRED1, PINK1, CD96, ATP2B3, RAB11B, GNB1, ENY2, ACE2, C1GALT1, KRT6A, C14orf39, KCNN4, ATF3, LRBA, MAP2K7, TAT, GABRD, ID2, ISG15, SEMA7A, TKT, RBPJ, CXCL12, WNT11, SPINK6, WDR35, EDNRB, CARD11, WDR1, PSMB8, SEC24D, TLR9, MPO, NETO2, KCNK4, INPP5B, TRAPPC1, EMG1, AZU1, BNC1, STXBP3, SYTL1, LMBRD1, SLC25A4, SPTBN4, PITX2, PANK2, INPP5A, HDAC4, MKRN3, PTPRN2, ENPP1, GAPVD1, KIF7, VANGL1, CCDC40, CDK5RAP1, CRLF1, PRKAR1A, DMPK, ADAM2, HLA-DRA, SULF1, LMX1B, CTSC, SNX10, PIK3R2, SENP2, SLC9A7, RPL22, G6PC2, CCL14, OR51I2, CERKL, PLA2G4A, SH3BP4, PDGFRB, LIPC, KIF14, KPNB1, PIGO, RSRC1, SERPINB11, DHX37, B2M, SPRY4, NPAS2, CSNK2B, EHHADH, OBSL1, NHERF1, CABIN1, G6PD, BCOR, SMC3, BCORL1, SLC6A9, CLASP2, TIAM2, TRAF2, GBA2, HLA-E, PPARA, PTPN13, UBE2A, SLC9A1, AZGP1, HOXA5, IL15, SIL1, SNCA, MYO1B, NDUFS2, SGK3, MAPK9, FZR1, IL21, RANGAP1, CHMP4A, TP53, PPIA, TGFBRAP1, ROBO3, POLR1C, ARRDC3, COL18A1, ANK3, LCOR, LTBP4, BLM, PIGS, GPHN, CALCR, FOXRED1, AP4B1, ASCL1, LBR, NUP62, PDE4D, NDP, DYNC2LI1, ZC3H12A, HLA-G, FOXP3, SFRP1, LGMN, CAPN1, ATP2B4, FOXB1, FGF2, PRTFDC1, CHKB, TEAD1, PLXNA2, COL4A1, CPT2, SOS1, TWIST1, HIF1A, TRIM5, PTAFR, FZD2, FANCM, ATP6V1E1, KATNB1, CIC, SLC7A3, ABL1, ARG2, KRAS, PENK, TMEM38B, BCL2A1, PPOX, IFIH1, PSMB6, SLC5A5, BRAF, EPHA1, SLC19A1, PPP5C, ITGB3BP, MAPT, NR0B1, ANGPT1, WNT1, KCNK3, BMP6, PLXNB1, GNPTAB, IGF1R, NUMB, AURKB, PFKL, CHRNA7, PUS1, MYO1G, SLC4A8, OGDH, RARG, PSMD12, NEIL2, PRTN3, MAP3K12, RGS2, SYK, SLITRK3, CHMP7, ITGB4, WIPI2, SCO1, APOL1, CASP1, NPHP3, RPS18, HAP1, CFLAR, FAH, WNT7A, ABCA5, SOCS5, ZNF207, PTEN, PPARG, GAA, MDM4, ACD, RNF180, GTF2H4, OR10G7, INPP5E, STAMBP, NUP37, SMG5, ADIPOR2, RPS28, COX6B1, ROCK1, KIFC2, TFAP2A, THBS1, SLC2A8, PPP2R3C, XPR1, PSMB10, MAPK10, SCNN1A, SCN1B, ANGPTL4, RALB, TRAF5, NUP133, IFT172, ITGB7, TTN, TREM2, TOP2A, THOC1, POPDC2, H6PD, SLPI, CD2AP, COTL1, COL7A1, MCOLN3, OPRM1, TRPV3, CD46, LAMB2, IFNG, STK4, SEC23B, MDM2, ATP6V1A, MAPK1, HLA-DRB3, TCF20, NFE2L2, RNASEH2A, ITGB2, DGCR2, PPP3CA, ALOX5AP, PPP2R5E, SLC24A1, MCTP1, FASN, SLC9A4, BCL2, SLC39A10, CAPZA1, SRP54, AHI1, MRAS, RPS10, APCS, RANBP2, PIK3R1, LRP6, MAP3K1, IFNW1, CYB5R4, KLHL21, DCTN5, TBX15, ACTG1, HNF4A, NEUROG1, ABCD1, PSENEN, UGDH, CD40, SVIL, VPS18, CTLA4, KCNK10, OR51M1, FANCL, GNGT1, ACTN4, TNFRSF13C, SFTPD, NSUN2, CUL7, RORA, RBM4, OLR1, INSR, NONO, STARD7, SBF2, HDAC6, AKR1D1, ELOVL3, UBR2, HIP1, SDCBP, POMT2, ATP6V1C1, ARL2, ID3, LYN, POMC, PYGB, RNASET2
